Paper: PMC3287014
Gene lists read by software from the paper's tables and supplementary files (Rummagene). Names were converted to human gene symbols, whatever the organism studied; row order is not kept.

Column: AU2012-364919.nxml--Markers
Genes (5): BCL2, BRCA1, ERCC1, RRM1, SLC29A1
